Paper: PMC5381160
Source: Rummagene, which extracts columns of genes from supplementary tables. Genes are given as human symbols even where the study used another organism, and not in the table's order.

Column: jcav08p0730.nxml--Gene
Caption: We surveyed CNVs of **2**  The frequency of copy number variations in 38 patients by Nanostring nCounter analysisCCND1CDKN1AKRASERBB2MDM2
Genes (5): ERBB2, CCND1, KRAS, CDKN1A, MDM2
